Paper: PMC4652225
Gene lists read by software from the paper's tables and supplementary files (Rummagene). Names were converted to human gene symbols, whatever the organism studied; row order is not kept.

Column: srep16714-s2.xls-Sheet1-Table_S1_List_of_upregulated_genes_in_EZH2_H1_2-depleted_MCF7_cells
Caption: Supplementary Table S1
Genes (295): AAGAB, ABCA2, ACKR3, ACTA2, ACTG2, ADAM2, ADCY1, ADGRG1, AGR3, AGRN, ALDH3B2, ANKRD10, ANKRD33, ANTXR1, AOX1, AP1G2, APIP, ARHGEF2, ARL1, ARL8B, ASAP1, ASCL1, ATP6V0E2, ATP8B2, BCL2, BCL9, BEND7, BHLHE40, BMPER, BST2, BTBD2, C14orf132, C19orf33, C2orf15, CABCOCO1, CALCR, CALML5, CAMK2B, CAV1, CCL2, CD74, CDC42EP5, CEACAM5, CEACAM6, CELSR2, CFB, CGA, CLDN1, CLIC3, CLIC6, CMIP, CMPK2, CNIH2, CNN2, COL12A1, COL5A1, COMT, CRACDL, CRIP2, CRTAP, CSRP1, CTDSPL, CTSD, CTXN1, CXCL10, CXCL12, DBN1, DCBLD2, DDAH2, DDIT4, DDX60, DDX60L, DHX58, DIO2, DTX3L, EGR3, EI24, EIF2AK2, EIF6, ENTPD8, ENTREP1, FBXO32, FCMR, FHL1, FHL2, FKBP1A, FST, G3BP2, GBP1, GPER1, GPNMB, GPR137B, GPR137C, GPR68, GREB1, GRINA, GUCD1, H2BC12, HCFC1R1, HEBP1, HELZ2, HERC5, HERC6, HEY2, HLA-B, HLA-DRA, HLA-DRB5, HLA-F, HSD17B12, HSPB8, ICMT, IFI27, IFI35, IFI44, IFI44L, IFI6, IFIH1, IFIT1, IFIT2, IFIT3, IFIT5, IFITM1, IFITM2, IFITM3, IFT122, IGFBP3, IGFBP5, IGSF1, IRF7, IRF9, ISG15, ITPK1, KATNAL1, KCNJ8, KHNYN, KIF12, KIFAP3, KLF2, KLF6, KLK11, KLK12, KLK3, KLK6, KREMEN2, KRT17, KRT80, KRT81, KRT86, LAMP3, LANCL1, LARGE1, LARP7, LCP1, LFNG, LGALS3BP, LMTK3, LRFN5, LRRC28, LTB, MAOB, MAPKAPK2, MBNL1, MBOAT1, MFSD6, MGP, MICB, MSMB, MT2A, MUC1, MUCL1, MX2, MYB, MYD88, NAA60, NECAB1, NOTCH3, NQO1, NREP, NUAK1, OAS1, OAS2, OAS3, OASL, OLFML3, PARP10, PARP12, PARP14, PARP9, PDHB, PDZK1, PGR, PGRMC1, PIK3R1, PIK3R2, PKIB, PLAAT2, PLEKHA4, PLSCR1, PLSCR3, PMEPA1, PNMA1, PODXL, POMT2, PRSS23, PSMB8, PSMB9, PTGES, PTHLH, PYCARD, RAB10, RAB21, RAB6A, RAC1, RAI14, RAPGEFL1, RASD1, RASGRP1, RBL2, RBM24, REC8, RET, RFX5, RHOBTB3, RHOC, RHOD, RHOQ, RIGI, RNF213, RSAD2, RTKN, RTP4, RUNDC3B, S100A7, S100A8, SAMD9, SCNN1A, SCUBE2, SFXN1, SHFL, SIAH2, SIDT1, SLAIN1, SLC15A3, SLC30A3, SMYD2, SOCS2, SOX3, SOX9, SP100, SP110, SPATS2L, SPINK4, SPRR3, STAT1, STAT2, STC2, SUMF1, SYTL4, TAF10, TAGLN, TCF3, TCIM, TCN1, TESK2, TFF3, TGIF2, THEM6, TIMP2, TINF2, TP63, TPR, TRAF5, TRANK1, TRIM21, TRIM44, TSPAN14, TUBB2B, UAP1L1, UBA7, UBE2E2, UBE2L6, UGT2B17, ULK1, USP18, VEGFB, VGLL4, WLS, XAF1, XBP1, XPO4, YEATS4, YPEL2, ZDHHC6, ZFP36L1, ZMIZ2

Column: srep16714-s2.xls-Sheet1-Unnamed_1
Caption: Supplementary Table S1
Genes (228): AAGAB, ABCA2, ACACB, ACKR3, ADAM2, ADAMTS9, ADCY1, AGR3, ALDH3B2, AMFR, ANKRD52, AOX1, APIP, ARHGEF19, ARHGEF2, ARL1, ARL3, ARMCX1, ASCL1, BCL2, BICD2, BMPER, BNIP3L, BNIPL, BRINP3, BST2, BTBD2, BTBD3, C2orf15, CABCOCO1, CCDC85A, CCDC9B, CCM2L, CDK19, CELSR2, CFB, CITED4, CLEC3A, CLIC3, CMIP, CNIH2, CNOT6, COL12A1, COL3A1, COMT, CRIP2, CRTAP, CTDSPL, CXCL12, DBN1, DCAF10, DCBLD2, DCPH1, DDAH2, DDIT4, DDX60, DICER1, DTX3L, DUT, EGR3, EI24, EIF2AK2, EIF6, ELOVL2, ENTREP1, ENTREP3, EPHA3, ESR1, G3BP2, GFRA1, GPER1, GPR180, GPR68, GREB1, GRINA, GSTT1, HAGHL, HEBP1, HERC5, HERC6, HEY2, HSD17B12, ICMT, ID1, ID2, IFI27, IFI35, IFI44, IFI44L, IFI6, IFIT1, IFIT3, IFITM1, IFITM2, IFITM3, IGDCC3, IGFBP5, IGSF1, IL27RA, IRF7, IRF9, IRX3, ISG15, KCNJ8, KDELR3, KDM2B, KIF12, KPNA3, KREMEN2, LGALS3BP, LMNB1, MAN1A1, MAPK1IP1L, MB, MBNL1, MBOAT1, MED1, METTL25, MGP, MICB, MUC1, MUCL1, MVB12A, MYB, MYBL1, NBPF20, NBPF8, NR2F2, NREP, OAS1, OAS2, OAS3, OAZ2, PARP10, PCDH7, PCP4, PDCD4, PDCD6IP, PDHB, PDZK1, PGR, PGRMC1, PHGDH, PHLDA1, PIK3R1, PIK3R2, PKIB, PLSCR3, PNRC2, PPP1CB, PPP3CA, PRRT2, PRSS23, PTGES, PYCARD, RAB10, RAB21, RAB22A, RAB26, RAB40B, RAB6A, RAC1, RAMP3, RAP2C, RAPGEFL1, RBL2, RBM24, REC8, RERG, RFX5, RFX7, RHOBTB3, RHOQ, RIGI, RLN2, RNF38, RPL28, RPL34, S100A7, S100A8, SALL2, SAMD9, SCAF11, SCNN1A, SEMA6A, SFXN1, SFXN2, SHOC2, SIX4, SLC14A1, SLC16A3, SLC25A10, SLITRK4, SOCS2, SP110, SPOPL, SPTSSA, ST3GAL5, STAT1, STC2, SYNPO2, SYTL4, TAGLN, TCF3, TCN1, TGIF2, TIMP2, TLE4, TMEM26, TMEM64, TOPORS, TPGS2, TPR, TUBB2B, UBE2L6, UBE2M, UBQLN1, UNG, USP13, VGLL4, XAF1, XBP1, XPO4, YEATS4, ZDHHC6, ZFP36L1, ZNF580, ZNF84

Column: srep16714-s2.xls-Sheet2-AAGAB
Caption: Supplementary Table S1
Genes (227): ABCA2, ACACB, ACKR3, ADAM2, ADAMTS9, ADCY1, AGR3, ALDH3B2, AMFR, ANKRD52, AOX1, APIP, ARHGEF19, ARHGEF2, ARL1, ARL3, ARMCX1, ASCL1, BCL2, BICD2, BMPER, BNIP3L, BNIPL, BRINP3, BST2, BTBD2, BTBD3, C2orf15, CABCOCO1, CCDC85A, CCDC9B, CCM2L, CDK19, CELSR2, CFB, CITED4, CLEC3A, CLIC3, CMIP, CNIH2, CNOT6, COL12A1, COL3A1, COMT, CRIP2, CRTAP, CTDSPL, CXCL12, DBN1, DCAF10, DCBLD2, DCPH1, DDAH2, DDIT4, DDX60, DICER1, DTX3L, DUT, EGR3, EI24, EIF2AK2, EIF6, ELOVL2, ENTREP1, ENTREP3, EPHA3, ESR1, G3BP2, GFRA1, GPER1, GPR180, GPR68, GREB1, GRINA, GSTT1, HAGHL, HEBP1, HERC5, HERC6, HEY2, HSD17B12, ICMT, ID1, ID2, IFI27, IFI35, IFI44, IFI44L, IFI6, IFIT1, IFIT3, IFITM1, IFITM2, IFITM3, IGDCC3, IGFBP5, IGSF1, IL27RA, IRF7, IRF9, IRX3, ISG15, KCNJ8, KDELR3, KDM2B, KIF12, KPNA3, KREMEN2, LGALS3BP, LMNB1, MAN1A1, MAPK1IP1L, MB, MBNL1, MBOAT1, MED1, METTL25, MGP, MICB, MUC1, MUCL1, MVB12A, MYB, MYBL1, NBPF20, NBPF8, NR2F2, NREP, OAS1, OAS2, OAS3, OAZ2, PARP10, PCDH7, PCP4, PDCD4, PDCD6IP, PDHB, PDZK1, PGR, PGRMC1, PHGDH, PHLDA1, PIK3R1, PIK3R2, PKIB, PLSCR3, PNRC2, PPP1CB, PPP3CA, PRRT2, PRSS23, PTGES, PYCARD, RAB10, RAB21, RAB22A, RAB26, RAB40B, RAB6A, RAC1, RAMP3, RAP2C, RAPGEFL1, RBL2, RBM24, REC8, RERG, RFX5, RFX7, RHOBTB3, RHOQ, RIGI, RLN2, RNF38, RPL28, RPL34, S100A7, S100A8, SALL2, SAMD9, SCAF11, SCNN1A, SEMA6A, SFXN1, SFXN2, SHOC2, SIX4, SLC14A1, SLC16A3, SLC25A10, SLITRK4, SOCS2, SP110, SPOPL, SPTSSA, ST3GAL5, STAT1, STC2, SYNPO2, SYTL4, TAGLN, TCF3, TCN1, TGIF2, TIMP2, TLE4, TMEM26, TMEM64, TOPORS, TPGS2, TPR, TUBB2B, UBE2L6, UBE2M, UBQLN1, UNG, USP13, VGLL4, XAF1, XBP1, XPO4, YEATS4, ZDHHC6, ZFP36L1, ZNF580, ZNF84
